Gene lists read by software from the paper's tables and supplementary files (Rummagene). Names were converted to human gene symbols, whatever the organism studied; row order is not kept.

Genes (22): APOE, C6orf15, CFB, DDAH2, DXO, EHMT2, GPANK1, HLA-DQA1, HLA-DQB1, HNF4A, INS, MICB, MUC22, NEUROG3, NOTCH4, PPT2, PRRC2A, RREB1, SLC30A8, TAP2, TNXB, VWA7
Column: pcbi.1014962.s006.xlsx-SData1-S6_Table_Results_of_GiMat_tests_evaluating_the_effect_of_interactions_between_T2D-_and_HTN-associated_genes_on_both_diseases

Genes (50): ADRB1, BAG6, C1orf167, CLCN6, DBH, ENPEP, FBF1, FHL5, HAUS8, HFE, HLA-DQB1, IFT38, INPP5A, KDM2B, LMAN1L, LSP1, MTHFR, NAA16, NCOR2, NGF, NOTCH4, NPR1, OR10AD1, OR4C5, OR4X1, OR5B2, OR5D13, OR5T2, OR5W2, OR8H2, OR8J1, OR8J3, OR9G4, PLCE1, PPT2, PRDM16, RAPSN, RP1L1, SLC17A3, SLC39A8, SOS2, SVEP1, TMEM116, TNKS, TNXB, TTLL6, UMOD, ZBTB10, ZNF589, ZNF831
Column: pcbi.1014962.s006.xlsx-SData1-Unnamed_4

Genes (19): ASCC2, C1orf167, CFB, KDM2B, LSP1, MACF1, OR4C5, OR4X1, OR5D13, OR5T2, OR5W2, OR8J3, PLCE1, PRRC2A, RP1L1, THADA, TNKS, TNXB, VWA7
Column: pcbi.1014962.s008.xlsx-LD_pairs_above_cutoff_white_Bri-Unnamed_1

Genes (21): C1orf167, EHMT2, GPANK1, KDM2B, LSP1, MACF1, MTHFR, MTMR3, NOTCH4, OR4C5, OR5D13, OR5T2, OR5W2, OR8J1, OR8J3, PLCE1, PRRC2A, RP1L1, THADA, TNKS, TNXB
Column: pcbi.1014962.s008.xlsx-LD_pairs_above_cutoff_white_Bri-Unnamed_4

Paper: PMC13795800
